Source: Rummagene, which extracts columns of genes from supplementary tables. Genes are given as human symbols even where the study used another organism, and not in the table's order.

Genes (12): CCL23, FOS, DNASE1L3, HAMP, KLKB1, CCL14, TSLP, ECM1, CD5L, ESR1, CRHBP, TBXA2R
Column: CMMM2022-2415129.nxml--Gene; CMMM2022-2415129.nxml--Unnamed_0
Caption: patients to create an IFRG signature based on 12 major IFRGs. As indicated in **Table 3**  Univariate Cox regression analysis identified the prognostic IFRGsCCL14CCL23CD5LCRHBPDNASE1L3ECM1ESR1FOSHAMPKLKB1TBXA2RTSLP

Paper: PMC8759924
